Paper: PMC11718367
Gene lists read by software from the paper's tables and supplementary files (Rummagene). Names were converted to human gene symbols, whatever the organism studied; row order is not kept.

Column: mmc1.docx-0-S26
Genes (13): PSMD1, RPS13, RPS15, RPS16, RPS17, RPS18, RPS19, RPS20, RPS21, RPS23, RPS24, RPS25, RPS5
